Paper: PMC7524726
Source: Rummagene, which extracts columns of genes from supplementary tables. Genes are given as human symbols even where the study used another organism, and not in the table's order.

Column: 41467_2020_18642_MOESM6_ESM.xlsx-DE_genes_SGC_injury-Gene_ID
Caption: Supplementary Dataset 3
Genes (1096): AAAS AACS AAMDC ABCB8 ABHD1 ABHD17A ABHD3 ABHD4 ABHD6 ABL1 ACACA ACAD11 ACAT2 ACBD4 ACBD5 ACLY ACOT6 ACOX3 ACP2 ACSBG1 ACSL5 ACSL6 ACSS2 ACY1 ACYP1 ADAMTS17 ADAMTS5 ADAMTS9 ADCY2 ADGRA2 ADGRA3 ADGRB1 ADGRB3 ADGRG1 ADHFE1 ADPRM AGFG1 AGO2 AGPAT4 AGPAT5 AGPS AGT AHCY AIG1 AK3 AK5 ALDH4A1 ALDH9A1 ALDOC ALG1 ALG13 ALG3 ALG8 ALKBH4 ALKBH8 ALOX12 ALPL AMPD2 AMPD3 ANAPC1 ANGPTL4 ANKIB1 ANKMY2 ANKRD24 ANKRD39 ANKRD40 AP1G1 AP1G2 AP1S1 AP2B1 AP5S1 APC2 APEH APH1B APIP APOC1 APOE AQP2 AQP4 AREL1 ARHGAP21 ARHGAP23 ARHGAP32 ARHGAP42 ARHGEF19 ARHGEF6 ARL5C ARMC2 ARMCX2 ARRB1 ARSG AS3MT ASB1 ASCC1 ASNSD1 ASPSCR1 ASTN2 ASXL1 ATG5 ATL3 ATP5ME ATXN7L1 ATXN7L3 B3GALNT1 B3GAT2 B3GAT3 BBS9 BCAN BCL2L13 BDH1 BDH2 BET1L BEX1 BICDL1 BLTP3B BOLA3 BRPF1 BTAF1 BTBD7 BTBD9 BTRC C1QB C2CD2 CABLES1 CACHD1 CACUL1 CALY CAMK2N1 CASKIN1 CASKIN2 CASP8AP2 CASTOR1 CAT CATSPERZ CCDC106 CCDC122 CCDC174 CCDC181 CCDC28B CCDC74A CCDC91 CCDC93 CCL7 CD14 CD27 CD2AP CD55 CD83 CDA CDC25A CDC42BPG CDC42EP2 CDH10 CDH11 CDH15 CDIPT CDK5RAP2 CDO1 CDPF1 CDR2 CDR2L CELSR1 CELSR2 CEMIP2 CENPO CEP120 CEP162 CEP164 CEP350 CEP70 CFP CHAC2 CHCHD10 CHID1 CHST14 CHSY1 CIAO2A CKM CLN8 CLU CLYBL CMTM3 CNBD2 CNIH1 CNMD CNPPD1 CNTFR CNTN1 COL14A1 COL8A1 COPG1 COPG2 COPS7B COPS9 COQ2 COX10 COX4I2 COX7A1 CPEB3 CPLX2 CPQ CPXM1 CRABP1 CRABP2 CRADD CRISPLD1 CRLF1 CRYBB1 CRYM CRYZ CSDC2 CSF1 CSK CSMD2 CSPG5 CSRNP3 CST3 CTDNEP1 CTDSPL CTHRC1 CTNNBIP1 CTNND2 CTSH CTSK CTTNBP2 CTXN1 CUL3 CXCL2 CYB5R5 CYBRD1 CYP46A1 CYP51A1 DBI DCAF4 DCLK1 DCLK2 DCLK3 DDAH1 DDHD1 DDIT4 DDT DENND1A DERL2 DET1 DGCR2 DHCR7 DHFR DHODH DHRS1 DHRS11 DHX33 DIP2A DKK3 DLG5 DMWD DNAJC11 DNAJC15 DNAJC17 DNAJC6 DNTTIP1 DOK1 DONSON DPF3 DPP3 DPP7 DPYSL5 DRC4 DTNA DTNB DTX4 DUSP19 DVL1 DYM DYNC2H1 DYNC2I1 DZANK1 EBAG9 ECHDC2 ECM1 EDNRA EEPD1 EHD1 EHD4 EHF EID2 EIF2AK2 EIF4ENIF1 ELL2 ELOVL2 ELOVL5 EML5 ENDOG ENHO ENOPH1 ENPP2 ENTPD1 ENTPD7 EPAS1 EPHX1 ERAP1 ERCC6L2 ETV4 ETV5 EVI5L EXT1 FABP7 FADS2 FADS3 FAHD1 FAIM2 FAM114A1 FAM117A FAM117B FAM156A FAM171A1 FAM171B FAM193A FAM199X FAM20B FAM20C FARP1 FAT1 FBLN2 FBLN5 FBRSL1 FBXL18 FBXO2 FBXO34 FBXO42 FBXO8 FBXW7 FDFT1 FDPS FGD1 FGD5 FGF12 FGFRL1 FHDC1 FHL1 FILIP1L FJX1 FLT3LG FMNL2 FMO1 FN3KRP FNBP1 FNDC4 FNTB FREM2 FSD1 FUCA1 FUCA2 FZD8 G2E3 GALC GALE GALT GAP43 GASK1A GATAD2A GBE1 GCDH GDE1 GGA3 GGACT GJA1 GJB2 GKAP1 GLIS2 GLO1 GLUL GMNN GNA12 GNAZ GNPDA1 GOLM2 GORASP2 GOT1 GPAM GPATCH11 GPBP1L1 GPER1 GPM6A GPR137 GPR37 GPRC5C GPX1 GPX3 GRAMD1B GRAMD2B GRID1 GRIK5 GRINA GRK4 GSS GSTA4 GSTO2 GSTT1 GSTT2 GTF2E1 GTF3C1 GTF3C6 GUCY1B1 GYG1 H2AJ H3C4 H4C16 H4C9 HACE1 HAGH HAT1 HCFC1 HCN2 HDAC6 HDDC3 HEBP2 HEMK1 HEMK2 HEPACAM HES5 HEY2 HID1 HIGD1B HIP1 HIVEP3 HK1 HMCN1 HMGB3 HMGCS1 HMGN3 HMGN5 HOXA7 HOXB7 HOXB8 HPDL HPS1 HPS4 HSD17B12 HSF4 HTRA1 ICE2 IFI30 IFT172 IGDCC3 IGFBP4 IGFBP5 IKBIP IL18BP IL25 IL3RA ILF3 INF2 INIP INO80D IPPK IQCC IQSEC1 IQSEC2 IRAK1BP1 ITIH3 ITPKB ITSN1 ITSN2 IZUMO4 JADE1 JAM2 JMJD8 KALRN KANK1 KANSL1L KATNAL2 KAZALD1 KBTBD4 KCNH2 KCNIP3 KCNJ16 KCNK2 KCNK3 KCNMB4 KCNN4 KCTD2 KIF1B KIF21A KIF3B KLC2 KLHL12 KLHL13 KLHL28 KRIT1 L3HYPDH LAIR1 LAMB2 LAMTOR1 LANCL2 LAPTM5 LARP1B LCA5L LDB1 LEFTY1 LFNG LIG4 LIPE LIX1 LMBR1 LMNB2 LMO1 LRAT LRP1 LRRC24 LRRC42 LRRC4B LRRC51 LSAMP LUM LUZP2 LXN LYRM4 LYRM7 LYSMD4 MACROH2A1 MADD MAN2B1 MAP2 MAP3K5 MAST2 MBD1 MBD4 MBD5 MBIP MBLAC2 MCAT MCTS1 MCTS2 MDFIC MDGA2 MDN1 ME1 MECR MED11 MEIG1 MEIS3 MEST METAP1 METTL15 MEX3B MFN2 MFSD2A MGST1 MIA MIB1 MICAL2 MID1 MIF MIMS1 MIS12 MKNK1 MLC1 MLKL MLLT1 MMD2 MMGT1 MMP14 MOB1A MOK MON1A MPI MPP2 MRM3 MRO MRPL19 MRPL34 MRPL39 MRPS6 MSI1 MSRB2 MT-CO2 MT-CO3 MT-ND2 MT-ND3 MT-ND4 MT3 MTCH1 MTCL1 MTCL2 MTERF4 MTHFD1L MTIF3 MTMR10 MTMR11 MTMR3 MTMR4 MVD MVK MYL6B MYO10 NAA38 NAA40 NAB1 NAT10 NAV2 NBL1 NCBP1 NCOA7 NCOR2 NDN NDP NDRG4 NDST1 NDST2 NDUFA3 NDUFAF1 NDUFAF5 NEBL NECAB1 NEIL1 NEK8 NES NEU1 NFE2L3 NFKBIL1 NGB NHS NICN1 NKAIN4 NKIRAS1 NME6 NMRK1 NOC3L NOL3 NOTCH1 NOXO1 NPAS3 NPAT NPB NPL NPRL3 NPY NPY1R NQO2 NR1I4 NR2C2 NR6A1 NRARP NSDHL NSUN5 NTHL1 NTRK2 NUBP1 NUDT12 NUDT7 NUP107 NUP205 NWD1 NXN OAT OCRL OFD1 OGFOD1 OGN OLFML3 OMG OPTN OSTM1 P3H2 P4HA3 PABPC4 PACSIN3 PAFAH2 PAK1 PALLD PALS1 PANK3 PANX1 PARD6G PARP10 PARP11 PBX3 PCCB PCDH7 PCDHB7 PCDHB9 PCED1A PCGF6 PCNT PCNX1 PCOLCE PCP4L1 PDCD2L PDE3B PDE4D PDGFRB PDGFRL PDPN PDSS1 PDZD8 PEBP1 PEDS1 PET100 PEX10 PEX11A PEX11B PF4 PFKFB2 PFKFB3 PGF PGM2 PGPEP1 PHACTR1 PHACTR4 PHETA1 PHLDB2 PHYHIPL PIAS3 PIGV PIK3CA PIM2 PITPNA PITPNC1 PLA2G15 PLA2G4A PLA2G7 PLAAT3 PLCB4 PLCD1 PLCH1 PLEKHM3 PLSCR2 PMEPA1 PMM1 PMVK PNO1 POGK POGLUT3 POLB POLD4 POLL POLR1F POLR3G POLR3H POP7 PORCN POSTN PPA1 PPARGC1A PPFIA1 PPIL1 PPIL3 PPM1J PPP1R14C PPP1R3F PPP2R2D PPP2R3A PPP3CB PPT2 PRAF2 PRELID3B PRR13 PRR14L PRR7 PRUNE1 PRXL2A PSMG1 PTDSS2 PTGDS PTGES PTGFRN PTN PTP4A3 PTPN13 PTPN23 PTPRG PTPRT PTPRZ1 PTS PXMP2 PXMP4 PYURF QPCTL RAB12 RAB21 RABEPK RABGGTA RAD9A RAMP2 RAP2B RAPH1 RAPSN RASSF10 RBBP9 RBM28 RBM43 RBM46 RBP1 RBPJ RBPJL RBPMS2 RDH10 RENBP RGCC RGS19 RGS5 RHBDD3 RHOF RHOQ RIC3 RIDA RIIAD1 RIN2 RLBP1 RMND5B RND2 RNF157 RNF166 RNF170 RNF181 RNF19B RNF215 RNF24 ROM1 RORC RPAP3 RPN1 RPS6KA1 RRM2 RSPO1 RTCA RTN1 RUFY3 RWDD3 S100A1 S100B S1PR1 SALL2 SAMD8 SAP30L SAXO2 SC5D SCD SCD5 SCG3 SCG5 SCGB1A1 SCYL1 SCYL3 SDHAF3 SELENOP SEMA3G SEMA4B SENP7 SETD2 SETD7 SFRP4 SFRP5 SFXN1 SFXN5 SH3BGR SHANK2 SHD SHISA4 SHISA7 SHROOM4 SIAE SIK2 SIRAL1 SIRT5 SIRT6 SLAIN1 SLC12A2 SLC13A3 SLC15A2 SLC1A2 SLC1A3 SLC1A4 SLC24A2 SLC24A3 SLC25A1 SLC25A18 SLC25A20 SLC25A35 SLC25A40 SLC25A47 SLC2A8 SLC38A6 SLC39A11 SLC41A3 SLC46A1 SLC49A4 SLC4A4 SLC52A2 SLC6A11 SLX9 SMARCA2 SMARCA4 SMARCD2 SMCO4 SMIM1 SMIM13 SMIM20 SMIM3 SMOC1 SMPD4 SNCG SNRNP35 SNRPN SNX24 SNX32 SNX8 SOAT1 SOCS2 SOD1 SORCS2 SORT1 SOS2 SOX5 SPACA6 SPATA2 SPATS2L SPECC1L SPEF1 SPEG SPHK1 SPIRE1 SPON1 SPOPL SPRED2 SPSB4 SQLE SRCIN1 SRGAP1 SRGN SSBP3 SSBP4 ST3GAL4 STARD4 STARD8 STAU2 STBD1 STMN2 STMN3 STOM STRADA STRADB STX17 STX2 STXBP1 SUFU SULF1 SULF2 SURF6 SUZ12 SYT11 TACC1 TADA2A TAF1B TAF1C TAF6 TATDN3 TBC1D19 TBCK TBX2 TC2N TCEAL3 TCEAL5 TCF4 TCTA TEC TECPR2 TECR TEKT1 TEKT5 TERF2IP TEX264 TEX30 TEX9 TGFB2 THBS3 THRB TIFA TIMP1 TIMP2 TKFC TLCD1 TLCD4 TLK1 TLR3 TM7SF2 TMBIM4 TMED3 TMEFF1 TMEM129 TMEM141 TMEM158 TMEM160 TMEM176A TMEM176B TMEM18 TMEM191C TMEM192 TMEM203 TMEM205 TMEM208 TMEM218 TMEM242 TMEM40 TMEM42 TMEM50B TMEM86A TMF1 TMTC3 TMTC4 TMUB1 TNIP1 TNKS2 TNXB TOM1L1 TOR1AIP2 TPMT TRADD TRAPPC9 TRIM11 TRIM23 TRIM37 TRIQK TRIT1 TRNT1 TSHZ2 TSLIG3A TSPAN13 TSPAN2 TSPAN7 TST TTC12 TTC28 TTC32 TTC38 TTC39C TTYH3 TUBB4B TULP2 TUSC2 TVP23A TYRP1 TYSND1 UBA3 UBA7 UBE2E2 UBE4A UBR7 UBTD2 UBXN11 UBXN8 UCP2 UHMK1 UMPS UNC80 UNC93B1 UPP1 UPP2 USP50 VAMP1 VAMP5 VANGL2 VARS2 VEGFB VHL VIPAS39 VLDLR VMAC VPS25 VPS37D VPS8 VTN VWC2 WARS1 WBP4 WDFY1 WDR13 WDR20 WDR24 WDR31 WDR44 WDSUB1 WDTC1 WFDC1 XKR8 YKT6 ZBTB12 ZDHHC1 ZDHHC18 ZDHHC2 ZER1 ZFAND1 ZFP91 ZMAT1 ZMAT3 ZNF445

Column: 41467_2020_18642_MOESM5_ESM.xlsx-Top_genes_glia-Comparisons_of_genes_expressed_in_SGC_Schwann_cells_astrocytes_and_myelinating_non_myelinating_Schwann_cells
Caption: Supplementary Dataset 2
Genes (492): ABCA2 ADAM10 ADAMTS20 ADAMTSL2 ADAMTSL5 ADCY1 ADO AHCY AIF1L AK5 ALAD ANK3 ANKRD13B ANKUB1 ARC ARHGAP19 ARHGAP24 ARHGAP39 ARHGEF10 ARL8A ARNT2 ARPC1A ART3 ART4 ASPHD2 ASXL3 ATAD5 ATL1 ATP1A1 ATP1B3 ATP6V0E2 ATP8A2 AZIN1 B3GALT2 B3GNT5 BCAS1 BFSP2 BICD1 BLOC1S1 BORCS5 BTBD16 BTBD17 BZW2 C1QL3 C2CD4D CAB39L CADM3 CADM4 CAMK2B CARNS1 CASQ1 CC2D1B CCDC13 CCDC74A CCSER2 CD9 CDH1 CDH6 CDKN1A CDKN1B CEACAM1 CELF2 CERK CERS2 CFAP100 CFAP70 CFL2 CGREF1 CHCHD10 CHDH CHST2 CLCN2 CLDN14 CLDN19 CLDN3 CLIP2 CLMN CLSTN1 CLTRN CLVS1 CMBL CMTM5 CNDP1 CNP COL23A1 COL28A1 COL9A3 COMTD1 COPRS CPEB1 CPEB2 CRTAC1 CRY2 CRYAB CRYGS CSRNP3 CTNNA3 CTNNAL1 CUEDC2 CUX1 CYB5R2 CYP39A1 CYP51A1 DAG1 DCLK3 DDAH1 DDN DEPDC7 DHCR24 DHH DIRAS2 DNAJC17 DNALI1 DPYSL5 DRP2 DUSP15 DUSP18 DUSP4 DUSP8 EFCC1 EFHD1 EGFL8 EGR2 ELOVL1 ELOVL4 ELOVL6 ELOVL7 EMID1 EMP2 EPHB1 EPHB6 ERBB4 ETNPPL EVA1C EVC2 EXTL1 FA2H FAAH FAM107A FAM178B FAM222A FAM81A FANCC FBP1 FDFT1 FDPS FGF1 FGF4 FHL3 FHOD3 FMN2 FNTB FOXD3 FREM1 FRMD3 FRZB FSCN1 FUT8 FXYD3 FXYD6 FYN FZD3 GAL3ST1 GALNT16 GARIN5A GAS2L3 GATM GCHFR GCK GGCT GJB1 GJC3 GLDN GMFB GNAI1 GNG2 GNG7 GPM6A GPM6B GPR137B GPRC5B GPSM1 GSDME GULP1 GYPC HCN1 HEPACAM HID1 HIPK4 HMGCR HMGCS1 HS3ST6 HSD17B7 HSPA12A HSPB2 ICAM5 ID4 IDI1 IGSF11 IL17B IL17RB INKA2 INSIG1 IP6K2 ITGA6 ITPKB IVNS1ABP JAKMIP2 JAM3 JOSD2 JSRP1 KANK4 KAZN KCNA1 KCNK1 KCNMB4 KCTD4 KIF19 KIF1A KIF3A KIF3C KLHL3 KMT5A KRAS LAMB1 LAMP5 LCTL LDHB LIMCH1 LIMK2 LMNA LMNB2 LMO1 LMTK1 LPIN1 LRRC7 LRRC75B LRRTM2 LRRTM4 LURAP1 LY6G6F MAG MAGI2 MAL MAMLD1 MAP6 MAPK3 MAPK8IP1 MAPRE3 MBLAC2 MBOAT1 MBP ME1 MEGF9 METRNL METTL25 MFAP3L MGAT3 MICAL1 MICAL3 MLIP MME MMGT1 MMP15 MOB3B MPZ MRAS MSMO1 MT3 MTHFD2L MUSK MYH14 MYRFL NAV3 NCMAP NDFIP2 NDP NDRG1 NEDD9 NEK1 NEK11 NEK4 NEMP1 NES NFASC NINJ2 NIPA1 NIPAL1 NKAIN2 NOS1 NPEPL1 NPHP4 NR4A2 NRBP2 NRCAM NTN5 NUDT12 OSBPL1A OSBPL5 OTOP1 OTUD7B P2RY2 PACS2 PADI2 PAPSS1 PAQR4 PAQR6 PAQR8 PCBP4 PCDH9 PCSK4 PCYOX1L PCYT2 PEDS1 PELI2 PHGDH PIK3IP1 PIWIL1 PLA2G5 PLAAT3 PLEKHA4 PLEKHA7 PLEKHB1 PLEKHG5 PLK5 PLLP PLP1 PMP2 PMP22 POMGNT1 POMK POU3F1 POU3F2 PPARGC1A PPM1L PPP1R9A PPP2R2C PRELID3A PRKCA PROSER2 PRR15 PRRG3 PRRG4 PRSS12 PRX PTPDC1 PTPRE PTPRF PTPRN PTPRT QKI RASAL2 RASGEF1A RASSF7 RCC1L RCOR2 RDH5 RELN RETREG1 RGCC RHBDF2 RHOBTB3 RHOT1 RHPN1 RIMKLB RNF122 RNF128 RNF13 RNF207 RNF7 RNLS RPP25 RPS6KA2 RRAGD RTKN S100A3 S100B SACK1F SAMD5 SAMD8 SATB1 SBSPON SC5D SCCPDH SCD5 SCHIP1 SCRN1 SDK1 SDK2 SECISBP2L SEMA3B SEMA4C SEMA4G SEMA5A SEMA6C SEMA6D SERPIND1 SFRP5 SGK1 SH3BP5 SH3GL3 SH3TC2 SHC4 SHROOM1 SHROOM2 SIRT2 SLC22A17 SLC22A2 SLC25A1 SLC25A13 SLC25A27 SLC36A2 SLC44A1 SLC4A11 SLC6A1 SLC6A15 SLC6A8 SLCO3A1 SMC5 SMCO3 SMTN SMYD3 SNCA SNCG SNX16 SORBS1 SORCS1 SOSTDC1 SOWAHA SOX10 SOX2 SPINT1 SPIRE1 SPIRE2 SPOCK3 SPON2 SPP1 SPTB SQLE ST6GAL1 ST8SIA5 STK39 STMN1 STXBP6 SUCNR1 SULT1A1 SVIP SYNE3 SYNGR1 TDRKH TEAD1 TESK2 TEX2 TGIF2 THEM5 TIPARP TIPE1 TLCD3A TMEM117 TMEM134 TMEM144 TMEM229A TMEM40 TMIGD1 TMPRSS5 TNFRSF25 TNNC1 TRIM13 TRPT1 TSC22D4 TSKS TSPAN15 TSPAN17 TTC9 TTLL8 TUBA8 TWNK UNC119B USP6NL VAT1L WASF1 WDR17 WDR72 WSB2 WSCD2 YJEFN3 YPEL2 ZCWPW1 ZDHHC8 ZMAT4 ZNF276 ZSCAN18

Column: 41467_2020_18642_MOESM5_ESM.xlsx-Top_genes_glia-Unnamed_1
Caption: Supplementary Dataset 2
Genes (421): A2M AASS ABCB9 ABCD2 ACOT11 ACSBG1 ACSF2 ACSL6 ACSS1 ADAMTS5 ADAMTS6 ADCYAP1R1 ADGRB3 ADHFE1 ADORA2B ADRA2A AGT AIFM3 AK4 AK7 ALDH1L1 ALDOC ALPK1 ALPK3 ALPL ALS2CL AMOT AOX1 APPL2 AQP4 AQP9 ARHGEF26 ARHGEF33 ASPG ASPNAT ATP13A4 ATP1A2 ATP1B2 AXL BAALC BDKRB2 BDNF BHLHE40 BMPR1B BOC BTBD17 C2CD4B C4B CAMK2G CAPN11 CAPSL CBS CCDC121 CCDC3 CCDC80 CCN1 CCND2 CCNO CD38 CD44 CECR2 CELSR1 CFAP100 CFAP44 CHRDL1 CHST1 CIDEB CLDN10 CLU CMYA5 CNN1 COL4A5 CRB2 CSPP1 CTH CYBRD1 CYP1B1 CYP7B1 DAAM2 DAW1 DBX2 DCLK1 DDHD1 DDIT4L DDO DDR2 DEUP1 DGKB DHTKD1 DIO2 DIPK1C DLK1 DMD DMP1 DNALI1 DRP2 DTNA DYNLRB2 DZIP1L ECHDC2 ECHDC3 EEPD1 EFNA4 EGFL6 EGFR ELF5 ELOVL2 EMP2 ENKUR ENTPD2 EPHB3 EPHX2 ERBB2 ETV4 EVC EVC2 EXD1 EZR F3 FABP7 FADS2 FAM181A FAM20A FGD4 FGD6 FGF1 FGF2 FGFBP3 FGFR1 FGFR2 FGFR3 FJX1 FMO1 FOLH1 FOS FRAS1 FREM2 FRMPD1 FXYD1 FZD10 FZD2 GABBR2 GABRA4 GABRB1 GABRG1 GAREM2 GAS1 GASK1A GCNT4 GDPD2 GFAP GJA1 GJB6 GLB1L GLDC GLI1 GLI2 GLI3 GLIS3 GLUD1 GPAM GPC4 GPC6 GPR156 GPR179 GPT GREB1 GRHL1 GRIN2C GRK3 GRM3 GRM5 GULP1 HAPLN1 HECTD2 HES5 HEY2 HGF HHIPL1 HIF3A HS3ST3B1 HSD11B1 HTRA1 HYAL1 ID3 ID4 IGDCC4 IGFBP2 IGSF1 IL17RD IL33 IRS2 ITGA2 ITGA6 ITGA7 ITIH3 KCNC4 KCNE5 KCNN2 KCNN3 KCTD14 KLF15 KLF4 LCAT LENG8 LGI4 LGR4 LGR6 LIPG LIX1 LONRF3 LOXL1 LRATD1 LRIG1 LRRC23 LRRC38 LRRC9 LRRK2 LRTM2 LTBP1 LXN MACF1 MAMDC2 MAPK4 MCC MEGF10 MFAP3L MFGE8 MGST1 MLC1 MMP14 MSX2 MTMR11 MUC1 MYH6 MYLK2 MYOM3 NAT1 NAT8 NCAN NCKAP5 NDP NDRG2 NEK8 NGEF NHERF1 NHSL1 NMB NOTCH2 NOTCH3 NPAS2 NPAS3 NPFF NPHP3 NR2E1 NR4A2 NR4A3 NRARP NTRK3 NTSR2 NWD1 NXPE4 OLFML1 OLFML2A OTX1 P2RX6 P4HA2 P4HA3 PALLD PAMR1 PAPSS2 PAQR6 PARD3B PAX4 PAX6 PBXIP1 PCDHGC5 PCSK9 PDE9A PDGFRB PDK4 PDPN PDYN PER3 PHKG1 PIPOX PLA2G3 PLA2G7 PLAGL1 PLCD4 PLCH1 PLD2 PLN PLPP3 PLSCR1 PLXNB1 PM20D1 PNISR POU3F2 POU3F4 PPARA PPIL6 PPP1R3C PPP1R3G PRDM16 PROCA1 PRODH PRRX2 PRSS35 PTAR1 PTCH1 PTN PTPN13 PTPRZ1 PTX3 RANBP3L RARRES1 RASA2 RASGRP1 RASL11A RASL11B RASSF10 RAVER2 RBPMS2 RDH5 RFX4 RGMA RGS20 RGS7 RHCG RNF215 RORB RSPH1 S1PR1 SCARA3 SCG3 SCTR SFRP1 SFRP5 SFXN5 SH3PXD2B SIX5 SLC13A1 SLC13A3 SLC13A5 SLC14A1 SLC14A2 SLC15A2 SLC1A2 SLC1A3 SLC1A4 SLC25A18 SLC25A34 SLC27A1 SLC2A10 SLC2A4 SLC30A10 SLC39A12 SLC4A4 SLC6A1 SLC6A11 SLC7A10 SLC7A11 SLC7A2 SMYD1 SNCAIP SNED1 SORCS2 SORL1 SOX1 SOX2 SOX9 SP5 SP6 SPACA6 SPARCL1 SPATA3 SPRY2 ST6GALNAC5 STK38L STON2 SYCP2 SYNE1 SYPL2 TEKT5 TESMIN TEX9 TGFB2 THBS1 THBS4 TIMP3 TLCD1 TMEM200C TMEM229A TMEM82 TMPRSS7 TNC TNFAIP8 TNFRSF19 TOM1L1 TPBG TRH TRIL TRIM9 TRPS1 TSKU TST TTLL8 TTPA TULP3 UCP3 UPP1 VAV3 VCAM1 VEGFA VEPH1 VIT VNN1 WNT7A WWC1 ZNRF3

Column: 41467_2020_18642_MOESM5_ESM.xlsx-Top_genes_glia-Unnamed_2
Caption: Supplementary Dataset 2
Genes (476): ABHD4 ACOT1 ACSBG1 ACSL6 ACSS2 ADAM23 ADAMTS17 ADAMTS18 ADAMTS7 ADCY2 ADGRB1 ADGRB3 ADGRG1 ADGRG6 ADGRL3 ADRA2C ALDOC ALG10B AMPH ANKS1B APC2 APOC1 APOE AQP4 ARHGEF16 ARHGEF19 ARHGEF26 ASPA ASPNAT ASTN2 ATP10B B3GAT1 B3GAT2 BAALC BCAN BCAT1 BEX1 BEX4 BRSK2 BTC C2CD4B CACNG4 CADM1 CADM2 CADM4 CAPN5 CASKIN1 CATSPERZ CCDC158 CCDC184 CCDC60 CDH10 CDH15 CDH19 CDH2 CDH20 CDO1 CELA1 CELSR1 CELSR2 CEP85L CFAP251 CHADL CHL1 CHST3 CIDEB CMTM5 CNKSR2 CNMD CNTFR CNTN1 COL20A1 COL27A1 COL28A1 CORO2B CPA2 CPNE4 CRABP1 CRLF1 CRYBB1 CRYM CSDC2 CSMD1 CSMD2 CSPG5 CTNND2 CTNS CTXN1 CUBN CUX2 CYBRD1 DAB1 DBI DCLK1 DCLK2 DHCR7 DHRS2 DHTKD1 DLGAP1 DNAAF19 DNAJC6 DOCK3 DPF3 DPYD DPYSL4 DRC2 DYNLRB2 EDIL3 EDNRB EEIG1 EFCAB12 EGFL6 EHF ELOVL2 ENHO ENOX1 ENTPD2 EPHA5 ERBB3 EVA1A EXD1 FABP5 FABP7 FADS1 FADS2 FADS6 FAM181A FAM47E FAN1 FASN FBLN2 FBLN5 FBP2 FBXO16 FBXO2 FBXO44 FBXO7 FHDC1 FIGN FJX1 FMO4 FOLH1 FOXD3 FRAS1 FXYD1 FXYD7 GALNT6 GASK1A GDPD2 GFAP GFRA3 GGT7 GLB1L2 GLDC GLIS3 GPAM GPD1 GPM6B GPNMB GPR37L1 GPSM2 GPT2 GRAMD1B GRAMD2A GRIA4 GRID1 GRID2 GRIFIN GRIK2 GRIK3 GSAP GSTA1 GSTA2 H3C4 H4C1 H4C8 HAPLN1 HCN2 HEPACAM HES5 HEY2 HMGCS2 HPDL HUNK IGDCC3 IGSF11 IL1RAPL1 IL25 INSC INSL6 INSYN2B ITGA2 ITGB3 ITGB8 ITPR3 IYD KATNAL2 KCNA6 KCNC3 KCNH2 KCNH8 KCNJ10 KCNJ16 KCNMB4 KCNN4 KCTD1 KIF21A KIF6 KIT KRT28 L1CAM LCAT LGI1 LGI3 LGI4 LGR4 LGR5 LHCGR LIX1 LMX1B LPAR1 LPAR3 LRAT LRP2 LRRC4 LRRC46 LRRC4B LRRC4C LRRC8B LRRC9 LRRTM1 LRRTM3 LSS LUZP2 LY6G6D LYRM4 LYSMD2 MANEAL MAPK4 MAPT MATN4 MBOAT2 MDGA2 ME1 MEGF10 MEGF11 MEIG1 METRN METTL24 MIA MISP MLC1 MMD2 MOK MORN5 MRO MSI1 MTCL3 MTFP1 MTSS2 MYL6B MYO16 MYRF MZF1 NANOS3 NAV2 NCAM1 NCAM2 NCAN NCKAP5 NDNF NECAB1 NEIL2 NETO2 NFE2L3 NGB NHERF1 NHLRC1 NIBAN1 NID2 NKAIN2 NKAIN4 NLGN1 NLGN3 NOTCH1 NPAS3 NPB NRN1 NSDHL NTRK2 NTSR1 NUDT11 NWD1 ODAD3 OMG P4HA3 PACRG PAIP2B PANK1 PAQR6 PARD6B PCDH10 PCDH11X PCDH8 PCDH9 PCDHB10 PCDHB3 PCDHB4 PCYT1B PDE10A PDLIM4 PDZD2 PERM1 PEX11A PEX5L PFN4 PHLDA2 PHLPP1 PHYHIPL PIPOX PLCD4 PLCH1 PLD6 PLS1 PLXNB3 PM20D1 PNMA8B PNPLA3 POLR3H POSTN POU3F2 POU3F4 PPARA PPP1R14C PPP1R1B PPP1R36 PRDX6 PRIMA1 PRKAG3 PRKCQ PRNP PROCA1 PROM2 PRSS35 PSAT1 PSPH PTGFRN PTN PTPN3 PTPRT PTPRZ1 RAB15 RAB38 RAB3B RAP1GAP RASGEF1C RASSF10 RBM46 RBPJL RFLNA RGS7 RHCG RIC3 RIMS2 RIPK4 RLBP1 RND2 RNF208 RSPH9 RXRG S1PR3 SAMD5 SCD SCD5 SCG3 SCG5 SCN3B SCN7A SEC14L2 SEMA3E SERPINB5 SFRP1 SFXN5 SGCB SHANK2 SHC3 SHISA2 SHISA4 SHISA7 SHPK SIGLEC5 SKIDA1 SLAIN1 SLC13A3 SLC13A5 SLC18A2 SLC1A2 SLC1A4 SLC22A17 SLC22A23 SLC24A2 SLC25A18 SLC35F1 SLC35G2 SLC43A3 SLC4A4 SLC5A10 SLC6A11 SLITRK1 SLITRK2 SLITRK5 SMTNL2 SNTB1 SOSTDC1 SOX10 SOX2 SOX3 SPATA17 SPHK1 SPINK2 SPON1 SRC SRCIN1 SRD5A1 STARD13 STK32A SUGCT SV2B SYPL2 SYT11 TACR2 TAFA1 TAFA5 TBC1D10A TCEAL3 TCN1 TEKT1 TEKT5 TENM3 TFAP2A TLCD1 TLCD4 TM7SF2 TMC7 TMEM132A TMEM139 TMEM198 TMEM278 TMOD2 TMPRSS5 TMTC2 TOX TRIM2 TRIM29 TRIM9 TRPV3 TSPAN18 TSPAN7 TST TTYH1 TULP2 TYRO3 TYRP1 UBE2QL1 UCN2 UNC79 UNC80 USH1G USP51 VLDLR VWC2 WNT6 ZCCHC18 ZDBF2 ZDHHC2 ZMYND10

Column: 41467_2020_18642_MOESM5_ESM.xlsx-Top_genes_glia-Unnamed_5
Caption: Supplementary Dataset 2
Genes (20): CADM4 CMTM5 COL28A1 FOXD3 GPM6B HEPACAM IGSF11 KCNMB4 ME1 NKAIN2 PAQR6 PCDH9 POU3F2 PTPRT SAMD5 SCD5 SLC22A17 SOSTDC1 SOX10 TMPRSS5

Column: 41467_2020_18642_MOESM5_ESM.xlsx-Top_genes_glia-Unnamed_8
Caption: Supplementary Dataset 2
Genes (80): ACSBG1 ACSL6 ADGRB3 ALDOC AQP4 ARHGEF26 BAALC C2CD4B CELSR1 CIDEB CYBRD1 DCLK1 DHTKD1 DYNLRB2 EGFL6 ELOVL2 ENTPD2 EXD1 FABP7 FADS2 FAM181A FJX1 FOLH1 FRAS1 FXYD1 GASK1A GDPD2 GFAP GLDC GLIS3 GPAM HAPLN1 HES5 HEY2 ITGA2 LCAT LGI4 LGR4 LIX1 LRRC9 MAPK4 MEGF10 MLC1 NCAN NCKAP5 NHERF1 NPAS3 NWD1 P4HA3 PAQR6 PIPOX PLCD4 PLCH1 PM20D1 POU3F2 POU3F4 PPARA PROCA1 PRSS35 PTN PTPRZ1 RASSF10 RGS7 RHCG SCG3 SFRP1 SFXN5 SLC13A3 SLC13A5 SLC1A2 SLC1A4 SLC25A18 SLC4A4 SLC6A11 SOX2 SYPL2 TEKT5 TLCD1 TRIM9 TST

Column: 41467_2020_18642_MOESM5_ESM.xlsx-Top_genes_glia-Unnamed_18
Caption: Supplementary Dataset 2
Genes (16): APOE ASPA CADM1 CDH19 DBI ENTPD2 FABP5 FXYD1 GPR37L1 LGI4 NCAM1 NRN1 PRNP PTN SCN7A SLC43A3

Column: 41467_2020_18642_MOESM4_ESM.xlsx-Top_Genes_cell_clusters-Unnamed_1
Caption: Supplementary Dataset 1
Genes (7): GYPA KEL MYLK3 NR1I3 RHD SPTA1 TSPO2

Column: 41467_2020_18642_MOESM4_ESM.xlsx-Top_Genes_cell_clusters-Unnamed_2
Caption: Supplementary Dataset 1
Genes (9): A2M APOD CCL11 CDKN2A CDKN2B DCN LUM MEOX1 OSR2

Column: 41467_2020_18642_MOESM4_ESM.xlsx-Top_Genes_cell_clusters-Unnamed_3
Caption: Supplementary Dataset 1
Genes (10): CLDN5 DEGS2 FAM110D GPIHBP1 RBP7 ROBO4 SOX17 TMEM252 UNC45B USHBP1

Column: 41467_2020_18642_MOESM4_ESM.xlsx-Top_Genes_cell_clusters-Unnamed_4
Caption: Supplementary Dataset 1
Genes (6): ADGRE1 C3AR1 CX3CR1 FCGR1A LILRA5 TREM2

Column: 41467_2020_18642_MOESM4_ESM.xlsx-Top_Genes_cell_clusters-Unnamed_5
Caption: Supplementary Dataset 1
Genes (9): COMP DIO2 IGF2 MFAP4 NOG SFRP4 SLC47A1 SLC4A10 TSPAN11

Column: 41467_2020_18642_MOESM4_ESM.xlsx-Top_Genes_cell_clusters-Unnamed_6
Caption: Supplementary Dataset 1
Genes (9): CLDN1 CXADR DLEU7 KCNJ13 KLF5 KRT19 LYPD2 STRA6 THBS4

Column: 41467_2020_18642_MOESM4_ESM.xlsx-Top_Genes_cell_clusters-Unnamed_7
Caption: Supplementary Dataset 1
Genes (9): DRGX GPR22 HMX1 KCNC2 NHLH2 PLPP4 RGS8 SLC17A6 VSTM2L

Column: 41467_2020_18642_MOESM4_ESM.xlsx-Top_Genes_cell_clusters-Unnamed_9
Caption: Supplementary Dataset 1
Genes (9): ACE2 ADRA2A COX4I2 COXFA4L2 DES HIGD1B IFITM1 KCNJ8 RGS5

Column: 41467_2020_18642_MOESM4_ESM.xlsx-Top_Genes_cell_clusters-Unnamed_10
Caption: Supplementary Dataset 1
Genes (8): ALDOC BCAN CNMD FABP7 LRRTM1 MMD2 PTPRZ1 SCG3

Column: 41467_2020_18642_MOESM4_ESM.xlsx-Top_Genes_cell_clusters-Unnamed_11
Caption: Supplementary Dataset 1
Genes (9): CLDN19 DRP2 FAM178B GJB1 GLDN MLIP NCMAP PRX SLC36A2

Column: 41467_2020_18642_MOESM4_ESM.xlsx-Top_Genes_cell_clusters-Unnamed_12
Caption: Supplementary Dataset 1
Genes (10): FBXL22 GPR20 KCNA5 LRRC10B MAP3K7CL NTF3 PDLIM3 PLN TCAP TCF15

Column: 41467_2020_18642_MOESM4_ESM.xlsx-Top_Genes_cell_clusters-Unnamed_13
Caption: Supplementary Dataset 1
Genes (8): CD3G CTSW CXCR6 GIMAP7 ICOS IL2RB SH2D1A SKAP1
